Paper: PMC12460412
Gene lists read by software from the paper's tables and supplementary files (Rummagene). Names were converted to human gene symbols, whatever the organism studied; row order is not kept.

Column: Table2.xlsx-Table_S2-Table_S2_Fatty_acid_metabolism-related_genes
Genes (322): FASN, MMUT, ACADS, SCD, HACD2, HACL1, HADHB, ACOT1, SLC27A2, PTGR1, PTGS1, CYP4A22, CBR1, NUDT19, NDUFAB1, ACSM4, IL4I1, LGALS1, PLA2G4A, AQP7, RDH11, SCD5, ADH1A, BCKDHB, AWAT1, THRSP, CYP2C9, DLD, AADAT, APEX1, TECRL, FABP1, ACSM2A, PEX14, ACACA, RETSAT, ACAT1, ETFB, ELOVL2, UROS, CYP1A1, HIBCH, PRKAB2, ACSL5, HSD17B8, ACOT4, ACOT6, ABCC1, TP53INP2, HMGCS1, ACADVL, LDHA, ALDH3A1, PCCB, HACD1, ACSBG1, AUH, IDI1, ACAA2, ACADL, ADH7, GPX2, PTGR2, ACSM2B, ME1, PDHB, PTGES, PPT2, PHYH, ALDH9A1, HSD17B3, IDH3G, ACO2, NCAPH2, DLST, SMS, FH, ACSF3, INMT, ADIPOR2, ACACB, ECI2, PPT1, ACSF2, CBR3, ERP29, ENO2, ACOT2, FADS2, CPT1C, FABP2, DECR2, GSTZ1, ENO3, MCEE, ALOX12B, PCCA, ACSL1, OXSM, DECR1, CYP4A11, ACSM1, ACOT11, GRHPR, ALOX15, SUCLG1, HSD17B10, ADH6, PTGES2, VNN1, CROT, ADSL, GPX1, EPHX2, UBE2L6, PPARA, NBN, GABARAPL1, MDH2, CRAT, GPD2, ACOT7, ALAD, LTA4H, CPT2, PTGS2, ALOX5, ELOVL4, OLAH, CPT1A, ADH5, HMGCS2, FAAH, ACOXL, HAO2, DPEP2, RDH16, PON1, HSPH1, PECR, ACADM, PON2, ACOX3, DPEP3, CYP1B1, ACSS3, CRYZ, ALDOA, CYP4F3, ACAD9, GGT5, EPHX1, CBR4, ACOT9, SLC22A5, ACOX1, CYP4F2, PEX11G, PON3, ELOVL1, CIDEA, CYP2U1, ACSM6, MAOA, PRXL2B, CPT1B, ELOVL6, ADH1C, THEM4, HPGD, SUCLA2, ACBD6, G0S2, ACSS2, MCAT, PEX13, ACAT2, SDHA, PTGES3, SLC25A20, PTPRG, CD36, OSTC, KMT5A, CA6, ACLY, CD1D, MLYCD, RAP1GDS1, GPD1, PRKAA2, ACAD11, CYP4F22, DBI, ADH4, ALDH7A1, S100A10, PRKAG2, ECH1, GAPDHS, SDHD, ETFA, ACSL4, BPHL, ECI1, MECR, ACOT12, CYP2C8, ELOVL3, SLC27A3, CYP1A2, ALOXE3, ACSM3, ELOVL5, ACOX2, HSD17B11, TECR, MAPKAPK2, CEL, ECHS1, CA2, ABCD2, REEP6, D2HGDH, EHHADH, HMGCL, GLUL, CYP2J2, PCTP, ACADSB, SCP2, ALOX12, AMACR, SLC25A1, NUDT7, HADH, PTGDS, PDHA1, ACOT8, HPGDS, NTHL1, ACAD10, ACBD7, HSDL2, PTGIS, DPEP1, ACBD5, HSD17B7, HSD17B12, UGDH, UROD, ACSL6, H2AZ1, PTS, TDO2, SDHC, FMO1, GPX4, ALOX5AP, CYP4F11, YWHAH, GAD2, SLC25A17, PSME1, IDH1, MIF, AKR1C3, ELOVL7, IDH3B, ACAA1, MID1IP1, ALDH1B1, ETFDH, CPOX, BLVRA, MMAA, MORC2, ACBD4, FAAH2, HTD2, HADHA, SUCLG2, HACD3, NSDHL, SERINC1, DHCR24, CA4, CYP2C19, BMPR1B, HSD17B4, AOC3, FADS1, ALOX15B, METAP1, ALDH2, CYP4B1, PPARD, ABCD1, CYP8B1, HACD4, PRDX6, CYP4F8, MGLL, GGT1, ADH1B, LTC4S, TBXAS1, HSP90AA1, ACOT13, GCDH, ALDH1A1, ALDH3A2, MIX23, MDH1, PCBD1, HCCS, ACSS1, RXRA, THEM5, ACSL3, ODC1, ACSBG2

Column: Table2.xlsx-Table_S4-Table_S4_300_genes_related_to_HFS_malignant_cells_from_HDWGCNA_analysis
Genes (299): LGALS3, SNRPN, ECH1, GLRX3, TMEM98, PLIN2, RPL36A, PRELID1, TXNDC12, PEBP1, TMEM256, CNPY2, CCT5, UPK3A, OCIAD2, EMC4, CLMB, RPL23A, PAIP2, ITGA3, BLCAP, SHISA5, RPL35, KRTCAP2, IL1A, TMEM141, MRPS15, MMEL1, ACSL5, KRT8, SMARCB1, ANXA11, COPS6, SQSTM1, CYB5A, RPS25, PPT1, ABHD12, PSMB3, TKT, STUB1, CITED4, NME1, HLA-DRA, CLDN3, BCAM, RPL30, CLDN7, TMEM106C, GNG5, NHP2, PSMC4, TMEM160, PGK1, PSMB1, PKM, PPARG, ADM, RPS24, HILPDA, TRMT112, TUBA1B, PSMC5, RPL22, MRPL23, PLAU, C1QBP, HSPA8, SRSF7, SPOCD1, HINT1, SRP14, IGFBP7, LYZ, NTAN1, SERTAD1, ARPC1B, ALDOA, RAB34, GAPDH, RPS3A, NQO1, SNRPD2, COTL1, RAD23A, PRDX1, MTX2, MAP2K3, MTDH, TPI1, ACAA1, COX8A, DDIT4, FBLN1, TMEM179B, ARF5, MGAT1, SCN11A, PDCD6, SNF8, PHGR1, NAPA, IGFBP3, NAA10, JUP, SRM, TUFM, CISD3, YIF1A, FXYD3, SLC16A3, GNB2, FAM3B, EIF1, ZNF385A, PCBD1, GLRX, ADRM1, HLA-DPA1, UQCRH, DRAP1, LGALS4, SERINC2, RPL28, PRSS22, MEA1, CD63, PIGF, HS3ST1, GSTO1, GNPDA1, RPL27, ANAPC11, HLA-DPB1, LGALS9, SPATS2L, EIF3D, HMGN1, SLC25A5, UBB, KRT18, PPIA, APLP2, PFN2, IFT140, NDUFC2, TAGLN2, KRT20, SPINT2, RPL37A, RTN4, ENO1, MYCL, DBI, PMVK, BOLA3, RPL19, AKR1B1, ADI1, PPP1CA, MMADHC, YBX1, NDUFS6, TSTD1, KRT7, PGRMC1, GDPD3, ARL6IP4, MGST1, TMEM45B, ISYNA1, NUDT22, NDUFS5, RPL17, LDHA, GPR160, PPP4C, CHLSN, MRPS12, GTF3A, POLR1H, P4HB, VTI1B, C1orf122, SLC44A1, FOSL1, ALDOC, MCM3, FKBP1A, TRAPPC1, CRTAC1, SUPT4H1, BNIP3, MZT2B, SPINK1, VGLL1, CAP1, HSPE1, SLC39A1, MRPL20, HMGA1, ALDH7A1, NDUFA1, ARHGDIA, HLA-A, RER1, NDUFV2, PHB1, TESC, HINT2, BTF3, VAMP8, GSTM3, SLC25A39, BUD31, EEF1A1, COX7A2L, LDHB, DAP, BBLN, COMMD6, PRMT1, TMEM54, BRK1, HLA-DRB5, RPL13A, CFL1, SOD2, TWSG1, FTH1, GPRC5C, RPL12, PEX10, LMO4, TMA7, SNRPD1, RPL41, DGUOK, ANXA10, SUMO2, HSD17B2, AUP1, FCGRT, POLE4, COX6A1, MPG, SNCG, RPS10, VSIG2, PSCA, TIMP3, LAMTOR1, ZNF706, DPM3, QPCT, AKR7A2, HPGD, SPTSSB, VDAC2, FKBP8, HMGN2, LAMTOR4, RPS29, ST3GAL4, ARHGDIB, RALBP1, CLIC1, RNF39, HLA-B, AKR1B10, CALM3, BTG1, COX14, HLA-C, RPL26, SRSF9, JTB, CTSH, SLC3A2, HNRNPF, CLDN23, PPIB, SNRPB, CHPT1, MRPL36, EIF4A3, KRT19, CD9, U2AF1, TINAGL1, BAX, OST4, MPC2, GHITM, UBE2I, PPA1, ZDHHC4, UPK2, TMEM134

Column: Table2.xlsx-Table_S5-Table_S5_1205_DEGs_between_HFS_malignant_cells_and_LFS_malignant_cells
Genes (1196): NDUFB9, TMOD3, PPARG, LCN2, GLUD1, HIGD2A, COX14, TMEM219, IGFBP5, EBAG9, METTL23, TMBIM1, FYTTD1, TSPO, SCUBE2, SAT2, RPN2, RTN3, BCAT2, GRN, ITPA, STAT1, MYO6, NDUFA3, UGT2B15, SF3B1, TSEN34, S100A13, SDC4, SLC25A5, SERF2, CISD3, SLPI, DENND2D, ANKRD22, WEE1, RPL39, RNF168, ABHD12, TRA2A, SEMA5A, NDUFS6, WSB1, ASH1L, HTATIP2, CHMP1B, ABHD2, NR1H2, SUCLG2, HLA-C, GOLGA4, TMEM59, FADS1, NUDT4, PRR15L, DDT, SCIN, FBP1, ERGIC3, SPATS2L, PEBP1, AGR3, ADIPOR1, MRPL49, IDH2, ABHD14B, TAF9, TMEM134, RHOU, HMGB1, PRDX6, FXYD3, TNFRSF14, NOP58, EIF4A1, ETV3, VEGFA, TSKU, PLP2, DNPH1, SHISA5, TESC, FAABTP, ODF2L, PTOV1, GNB2, TIMM50, SQSTM1, BHLHE40, GTF3A, TUFM, P4HB, S100A5, USP16, RAB4A, OST4, LGALS4, PLA2G12A, GDE1, MACROD1, EBPL, LPP, CDC50B, NUFIP2, IDH3B, SLC39A1, PYCARD, APOD, CCDC57, CPQ, NDUFS5, COX6C, YEATS4, ARHGAP29, IFI27, ABCD3, C1orf56, HDHD3, UQCRH, CCDC14, RPS11, CCL15, PKN2, CTSB, TMEM106C, FDPS, SRPRB, S100A14, RAN, EIF1AY, SRI, RPL24, EIF3L, RHEB, PPA1, EID2, PEX11A, HMGCS1, VGLL1, AKAP9, RERE, P4HTM, LGALS3BP, ALOX5, RPL27, TCEA2, HNRNPU, CFDP1, ID1, ZNF350, LGALS3, IER3, GMNN, YIF1A, CLDN7, ACOX1, BZW1, FOXQ1, PIERCE1, AMACR, IGFBP4, BECN1, CYB5A, RPL13, HLA-DMB, ACP1, TGM2, DNAJB6, MED29, ATRX, SDHB, SLC44A1, RPL29, TFRC, S100A8, TSPAN31, POLDIP2, TMED5, CISD2, RB1CC1, RPL31, TAP1, RGS16, ARL1, SEC31A, GSDMD, HMGN1, TRAM1, ARL2, MRPS12, SYT8, SEC11C, NSFL1C, TRIM31, SURF1, SDF2, ACACA, INSIG1, NCOA7, HLA-DRB1, CTNND1, GNG5, MT1E, TGFBR3, TMEM256, BOLA3, PSMB6, BCL10, ACO2, FABP5, NKTR, DHX15, CAPN2, SPINK1, CDC42EP4, BROX, NADK2, TFDP2, KLK2, IER5, RPS20, ACIN1, RIOK3, SLC35B2, TMEM147, B2M, STAU1, GPR15LG, MRPL43, CCDC167, HLA-DQB1, LAMTOR5, MYL12B, GTF3C6, GADD45A, GATA2, RTN4, NR4A1, AHNAK, IRF2BP2, GABARAP, LDHA, SERINC5, EI24, PRPF38B, ETS2, TMEM64, NACA, DGAT2, COX16, SAR1A, USP53, TIMM17B, ECHS1, SGPL1, SKP2, RPL36, CBR1, PTGES2, MX1, TPGS2, SUN1, PHGDH, NDUFC2, MRPL23, USP8, YBX1, TECR, PTGR1, HLA-B, RBM25, ZNF91, SMARCE1, HOOK2, OGFOD3, RPL30, IAH1, BIRC6, ID3, CLIP1, NBEAL1, RRBP1, PPP1R1B, RBM17, IFITM3, RALGAPA2, HSF1, MPC2, CLEC11A, EIF4EBP1, GNAS, SSR1, ELOVL1, STOML2, HLA-DQA1, TXNIP, YPEL3, AQP3, NENF, COX4I1, RER1, PHYH, SMAP2, PPP1R10, TRAPPC1, RPS18, ACADM, TMEM208, SYNCRIP, TADA3, SIRT2, SAYSD1, WFDC2, NSA2, BRK1, GBP3, SRSF9, TNFSF10, AP1M2, OAS2, C1orf122, ZDHHC12, S100P, FAM133B, CTSD, NDUFAF3, POLR2B, UPK3B, AP2S1, BBLN, STAG2, PPP2R5C, PPP1R35, TSPAN1, IVNS1ABP, TAX1BP3, DHCR24, PPP1CA, GHITM, CNN3, KCNJ15, PPP2R2A, DMKN, SLC4A4, SMAGP, RPL23A, SUMO2, NMB, PIGF, CRYL1, ATF4, MAGIX, HSD17B10, GSTM3, PEX2, PUM1, GDPD3, PFKL, TMEM98, LACTB2, MAZ, ACAA1, SLC39A4, IFITM1, IFT20, CXADR, GLO1, RPS15, NPDC1, PSAP, CAPG, EIF3J, RNMT, RAB21, DYNC1I2, C6orf132, FCGRT, WAC, DNAJC21, TMSB4X, SREK1IP1, HEXB, CAPS, RPS19, PM20D1, PTTG1IP, ATP1B1, MAN1A1, SCGB2A1, HLA-DPA1, PRR13, S100A4, SLC50A1, UBB, SIK1, FNBP4, AFF4, PGAM1, FOS, HMGN2, SAP18, MRPS28, CD74, MT2A, CDC26, SQLE, ZFAND2A, RPS5, ACSF2, NFIB, DDAH1, CLCA2, BAX, RPL41, UQCRC1, CCNL2, CAMTA1, ZRANB2, GCC2, DRAM2, ELF3, SNRNP25, MDM2, PDHA1, AP2B1, PRMT1, C5orf15, PSMB9, LTAP1, ZBTB38, HMGB2, CITED4, MRPS16, RIN2, FTH1, RND3, NDUFB10, CYB5R3, QPRT, TAF10, NDUFAB1, LY6E, SPPL2A, GLRX5, HSPA6, MMP28, GDI2, EIF5B, DCXR, ECH1, HLA-DRA, RPL35A, CLDN1, PPP1R14D, ANKLE2, GADD45B, SOAT1, DGUOK, RPS17, AKR7A2, RALY, MRPS7, ARL14, CDH1, CRABP2, MT-ATP8, LAMTOR4, PTMA, NTAN1, RPL27A, KRT18, SCP2, SREBF1, COPZ1, SLC26A2, SUPT4H1, CTSH, SOCS3, PABPC4, COPS7A, WRAP73, BCLAF1, GDF15, SEC61G, LY6D, MGMT, RPL18A, MAP1LC3B, CHD2, SON, SMPDL3A, KPNA4, MT-ND6, AKR1B1, FBL, ARL6IP4, RAB3B, MRPS23, ALDOA, CERS2, SSR4, COX7A2L, ATRAID, FHL2, RPL22, PARK7, MAL2, NDUFA8, NCOR1, LYZ, SUB1, OAS1, HAGH, CHLSN, EPS8, COX6B1, S100A7, PLA2G2F, SNCG, ALAS1, S100A16, MAGEF1, UPK2, CISD1, HIBADH, TMEM230, ELF1, SCNN1B, OSR1, MLF2, RPL3, HADHB, MT-ND5, SRSF5, CHMP3, MPC1, SRCAP, CDK4, MRPS26, IFT25, ANAPC11, FDFT1, IRF6, TPI1, CDIPT, RALBP1, MRPS21, ANXA11, TSC22D2, MRPL15, RBCK1, ACSL5, PHACTR4, MCCC2, DLG1, TUBA1B, U2AF1, CEBPG, TWSG1, KRT8, PPCS, MYC, YPEL5, TIA1, PSMA5, TRMT10C, ECI1, SDHA, NUCKS1, FUCA1, IGFBP2, RPL7A, EPCAM, ZNF580, PRDX3, CLINT1, TFDP1, ATPAF1, GAPDH, COMMD7, NXT1, CTDNEP1, TMEM97, PKIB, STUB1, CD63, CTSE, EIF5A, UPK3A, TMEM45B, FAM177A1, RHOA, HINT1, PHB2, UBA52, UGCG, RPL19, AGPAT2, SLTM, CIB1, TRAPPC6A, ZNF562, KLHDC9, GSTO2, HNRNPH1, IFIT3, TJP1, S100A11, SLK, ADISSP, SCNN1A, MSMO1, RNASET2, TMEM42, PPP1R3C, MDM4, ACTN4, BCAS1, ETFB, RCN1, KIF9, GLUL, IFT57, MGST1, RPS16, RBM6, MDH2, SMDT1, PPP1CB, BRD2, TMEM14B, WBP2, RPS10, RPL34, FKBP4, S100A2, TXNDC17, CTNNB1, TSFM, SUCLG1, CDC42, UBE2H, BMP2, ANXA2, PHGR1, CYSTM1, MMP7, PMVK, TP53I13, COPRS, IFNGR1, CHPT1, CORO1B, TM7SF2, PCYOX1, OPN3, BLOC1S1, IFI6, ICMT, KLK1, FASN, HSPA1A, LAMTOR1, TMC4, PTK2, ERP29, ANXA5, NQO1, PRDX4, KRT15, RNF167, SOX4, ABHD14A, IFI44L, RAB5C, GPX4, HNRNPL, GALM, SLC25A1, DBI, SNF8, CYP4B1, PDZD11, MAOA, TINAGL1, HMOX1, OS9, COA4, ARRDC1, SHARPIN, PITPNB, AXDND1, CBR3, RPL8, GOLPH3, ANKRD11, PDCD6, PGRMC1, TMEM179B, ATP1A1, PPM1N, IGF2, RAD23A, NSMCE1, SH3GLB1, ZNF292, HADH, HMGCL, EHF, PABPC1, HSD17B11, BZW2, SLC9A1, EIF3B, MRPL12, PPT1, TSTD1, CENPV, TAF1D, GOLM1, NIT2, ARPC1A, HSPA5, SAMD4B, NFKBIZ, MYBPC1, RPS9, MLX, SIRAL2, PEX10, CAP1, ADAM17, ZMYM2, ACTB, ISCU, SRSF6, CCND1, HAX1, DHX36, HSPB1, TAX1BP1, SLC35B1, SERINC3, RPIA, DSP, LSM4, KRT13, DPM3, DYNLT2B, C19orf53, CA2, TSPYL1, CCNL1, ACSL1, RARRES1, ARHGDIA, JOSD2, FNBP1L, CCT7, RPSA, ENY2, NHP2, PSME1, YWHAG, DUSP2, BNIP2, RHBDL2, METRN, MGLL, SF3B5, COL9A2, PPDPF, HEBP1, ADD3, YTHDC1, PFN1, RPS27, ZNF615, FAM3B, SCPEP1, SPTSSB, EMC10, C11orf58, CLIC3, NCBP2, SLC39A6, PLBD1, SSNA1, VKORC1, DAAM1, GUK1, ZFC3H1, CHMP2B, MGST3, IFRD1, DDX17, ZNF688, PSMB4, AHR, MRPL11, APOL1, MX2, TCEA3, CNOT6L, GLRX, ACTG1, COX6A1, TUBG1, UPF3A, PET100, WASF2, RDX, RAB20, MTCH1, ENDOG, SDHC, BTG2, DYNLT3, TUSC1, FIBP, GRHPR, SENP6, SARS2, ATOX1, SPINT2, MARCKS, ZCRB1, CFD, NFKBIB, RAP2B, ATP6V0E2, TSPAN13, HSPA4, PFDN4, MPHOSPH10, TXNL4A, IFI44, LAMP1, DTD1, POLD4, ACADVL, ADI1, PRELID1, MT-ND1, C1orf210, NANS, CSTB, POGZ, EPN1, UPK1B, LPCAT1, PTPMT1, POLE4, ANKRD12, RNF135, CYC1, BLVRA, PBX1, PPP1R16A, ADM, SERPINB1, MPG, LDHB, AMFR, GCLC, PAQR7, TMEM106B, TRAF4, TMEM54, SLC31A2, MMEL1, HLA-E, HMGCS2, CSNK1A1, PNPLA2, MMAB, SUMF2, TOX3, PPP4C, SUPT5H, TRAK1, QPCT, SAMD12, TXNDC12, CDKN2C, MECOM, MRPL4, KRT14, FUOM, CKB, ST3GAL4, ZNF32, RPL26, RPL28, RRAGC, WTAP, METTL9, G6PC3, POLR2K, SPAG7, NUDT14, DST, RPLP0, ISG15, GSTP1, DAP, PERP, BST2, ABCF1, DYNLRB1, S100A6, SNRPB, PRDX1, EMC4, EMC6, ZNF146, ALCAM, ATF7IP2, PYCR1, VAMP8, ITM2B, SSU72, LEAP2, LGALS8, CTSL, SIPA1, HEXIM1, ACAA2, TMSB10, PDZK1IP1, RPS28, PAK4, TSPAN6, MATR3, ILF3, MT-ND4L, SLC35E3, MYCL, DDX18, KLF4, FKBP1A, ADAM10, PSMB8, GPD1L, PSMC5, PXMP2, DDX5, OXLD1, TMA7, REEP6, ASRGL1, HSPH1, COPS5, HPGD, HLA-DMA, STK4, DLD, MAP3K2, CEBPB, VPS25, ITGB1BP1, HNRNPF, CLDN3, PTN, ASAH1, SULT1E1, MT1X, MEA1, ZFP36L1, CCT2, LPCAT3, IDH1, ARPC3, STEAP2, NDUFV2, MBNL1, ACAT2, LAD1, PAK2, GBP2, NDFIP2, CST3, MSL1, DEFB1, VAMP2, RBBP6, COMMD6, NDUFC1, GCLM, PPIG, SCAF11, PPIA, KRT17, UQCC5, FTL, TJP2, ARID4B, EXOG, UCHL3, CRAT, PSMF1, MRPL20, SPATS2, TNRC6B, PSMD9, KRT20, BHMT, UPK1A, PFN2, SIVA1, PLEC, ELOVL5, MYCBP, RPL21, PAQR8, TCF25, TMEM218, ZNHIT3, S100A9, TPD52, PPIE, RPS23, ZNF706, EPHX1, ABHD11, LARP6, ACAP2, PHIP, CELF1, MORF4L1, XPO1, CD46, CHCHD1, YBEY, ARL8B, TM9SF3, DGCR6L, CLPTM1L, TNNC1, DHRS7, PKM, PARD6B, TSPAN15, SET, MRPL36, CCT5, CFL1, TAGLN2, IL10RB, SNX5, HES1, MRPL41, PDLIM1, TXNL1, EPSTI1, MANBAL, CNDP2, SLC25A3, APLP2, IST1, RPS24, UBE2L6, PPP2R1A, KLHDC2, C1QBP, AP1S1, PTBP3, MRPL14, CD9, TMEM205, COA3, ZHX1, KIF22, CMBL, GSTK1, HLA-A, ANXA1, JUN, LYPD3, PSMC1, PACRG, TEX264, PNKD, PRAF2, CAPZA1, MTDH, FUNDC2, FDX1, DEGS2, OCEL1, LAGE3, NSUN6, SMCO4, RAB18, MID1IP1, ZFTRAF1, THEM6, ZFP36, SERTAD1, FBLN1, COX8A, RPL10, PSMC4, IFI16, HLA-DRB5, BUB3, PHB1, GPR160, SORD, IFI35, NME1, MRPL24, NEDD9, BTBD16, CDC42EP5, KRTCAP2, EBNA1BP2, MAF1, VPS28, NAPA, APP, PFDN6, VSIG2, MRPS14, PCBD1, HSPA8, GALNT3, DNAJC19, ZMPSTE24, SMG1, TOB1, STEAP1, DCTPP1, ATP6V1C1, SMS, U2SURP, SH3BP5, SFTPA2, HOPX, HIGD1A, RPS6, XAF1, ATP1B3, AKR1C3, FNDC3B, NUDCD2, SLC25A4, HINT2, FAM162A, SLC25A39, MAGED2, CNPY2, NAMPT, HMGN3, IDI1, PRKCSH, HOXB7, CALM2, CRYZ, BRI3, CDC42SE1, ZDHHC4, ARPC1B, PRDX2, RHOV, MCM3, RPS27A, TMEM141, HLA-DPB1, SCRN2, NUP107, PTGES3, SOD1, GBP4, TPT1, CRLS1, TMEM254, CDKN1A, CHCHD2, ARF5, SDC2, LONP2, ZNF664, AREG, CMC1, PRPS2, USP34, C2, PNMT, PSCA, UROS, JTB, TPR, PIM3, BCL7C, LAMC1

Column: Table2.xlsx-Table_S6-Table_S6_List_of_197_genes_related_to_fatty_acid_metabolism
Genes (196): GNB2, ALDOA, FXYD3, TUBA1B, PSCA, RTN4, NHP2, HLA-DPA1, TUFM, KRT18, MRPL36, CTSH, SNRPB, SLC39A1, NAPA, BOLA3, PRELID1, PEX10, COX8A, HMGN1, SRSF9, TXNDC12, CHLSN, AKR1B1, UBB, HLA-A, FCGRT, PHGR1, JTB, PSMC4, RPS10, FBLN1, SNF8, ZDHHC4, RPL27, TESC, TMEM45B, PPP4C, GDPD3, HLA-B, GHITM, SNCG, HNRNPF, PRDX1, MPC2, VSIG2, BBLN, PPA1, SPINT2, RPL28, KRTCAP2, TMA7, CNPY2, PMVK, ZNF706, MCM3, ARPC1B, HLA-DRB5, STUB1, NDUFS5, HLA-DPB1, NME1, TPI1, CHPT1, QPCT, ACSL5, RPL26, TWSG1, UQCRH, MRPL20, PPIA, GLRX, DGUOK, LAMTOR4, TSTD1, TMEM134, NQO1, RPS24, ACAA1, HINT2, LDHA, APLP2, LAMTOR1, YBX1, GTF3A, PDCD6, MRPS12, CLDN7, CFL1, SQSTM1, SLC44A1, TMEM141, SUPT4H1, EMC4, ANAPC11, PRMT1, HPGD, MTDH, RPL23A, BRK1, PKM, RALBP1, TMEM54, HLA-C, SPINK1, POLE4, MRPL23, SLC25A39, FAM3B, COMMD6, PPP1CA, NDUFS6, HINT1, PPT1, ANXA11, COX7A2L, CISD3, KRT8, YIF1A, CLDN3, VAMP8, BAX, COX14, SPATS2L, CD9, AKR7A2, U2AF1, TMEM98, MYCL, CCT5, TAGLN2, DPM3, LGALS3, ST3GAL4, ARF5, ARL6IP4, GPR160, PPARG, C1QBP, PFN2, TMEM106C, MPG, PHB1, LDHB, FKBP1A, SPTSSB, PGRMC1, VGLL1, TMEM179B, UPK3A, CAP1, HMGN2, RPL22, NTAN1, UPK2, COX6A1, GNG5, RPL30, SLC25A5, GSTM3, CD63, SHISA5, LGALS4, RAD23A, RPL19, P4HB, TRAPPC1, OST4, CITED4, RPL41, DBI, CYB5A, ABHD12, PEBP1, MEA1, HSPA8, ARHGDIA, ADI1, PIGF, SUMO2, FTH1, NDUFC2, GAPDH, KRT20, RER1, TMEM256, HLA-DRA, ECH1, DAP, PCBD1, MGST1, PSMC5, C1orf122, LYZ, MMEL1, NDUFV2

Column: Table2.xlsx-Table_S7-Table_S7_Results_of_machine_learning_analysis
Genes (159): PSMA7, UQCRFS1, METTL9, NAPSA, COX5B, CALM3, HCFC1R1, NHERF1, CNDP2, CTSH, DAB2, GLYAT, PXMP2, RHOC, APOM, TMEM147, DYNLT1, OST4, CLDN10, SLC25A4, AKR7A2, LGALS2, BHMT, LAMTOR5, SLC5A12, TM4SF5, SLC39A5, PSMD8, SH3YL1, SLC3A1, MRPS12, FOLR1, RIDA, ATP5MF, CYB5A, AMN, AIG1, NDUFS8, GAPDH, TCN2, COPE, PPIB, ALDH1A1, RAB5IF, BKGD, GSDMD, ACAT1, GPX3, ACAA2, SSR4, ZNHIT1, GABARAPL2, S100A10, RNF181, PGAM1, GCHFR, CDHR5, LRPAP1, ACO2, ACADM, ACMSD, ALDH2, TXNDC17, PGLS, PDZK1, STOML2, GSTO1, IMPA2, SLC6A13, CLTRN, HTATIP2, ARL6IP4, MPST, ATP5F1A, CES2, CUBN, FCGRT, DPEP1, SUCLG1, ARLN, PGK1, PLIN3, PSMB6, AP2S1, B2M, ACY3, PSMB3, PFN1, GALNT14, SLC17A3, LAPTM4A, AZGP1, NDUFA11, PEPD, SMPDL3A, FAHD1, DCTN3, TMEM59, MIOX, AQP1, PEBP1, HMGN3, VDAC1, GRHPR, ATP5F1B, ACSM2B, TMEM219, RNF5, RAN, ITM2B, PPIC, GADD45GIP1, MGST3, BBOX1, COX6A1, KHK, PRDX3, S100A13, AGXT2, RBX1, HINT2, SLC25A5, DBI, NDUFB11, STUB1, TMEM176B, ATP5MC1, PGRMC1, AGT, SLC22A2, CTSA, CRYL1, TMBIM6, ECI2, CTSL, DDC, LAMTOR2, FBP1, MRPL51, AOC1, SMIM24, MZT2A, TMEM37, MPC2, PRDX2, TSPO, HPN, CXCL14, APRT, DYNLL1, SEPHS2, GAMT, NAT8, MYDGF, PTGR1, TSPAN1, AKR7A3, PSMB1, NDUFS6

Column: Table2.xlsx-Table_S7-Unnamed_1
Genes (65): MCM3, PEBP1, RTN4, ZNF706, MRPS12, NQO1, BRK1, ST3GAL4, TMEM141, RPL28, AKR7A2, P4HB, C1QBP, MRPL36, SRSF9, DBI, SLC25A39, CD9, FBLN1, HINT2, PPT1, SPATS2L, PRDX1, CAP1, TMEM134, PIGF, RER1, OST4, CCT5, CYB5A, PPARG, HPGD, PPP1CA, NAPA, APLP2, SHISA5, MPC2, NDUFV2, LAMTOR4, CISD3, UBB, PSMC4, ANAPC11, GTF3A, BOLA3, PMVK, TMEM98, NTAN1, CLDN7, TUBA1B, MGST1, TXNDC12, LGALS3, YIF1A, HINT1, COX8A, CNPY2, COX6A1, FAM3B, SLC44A1, ARL6IP4, VSIG2, ECH1, BAX, PCBD1

Column: Table2.xlsx-Table_S7-Unnamed_2
Genes (20): YIF1A, NDUFV2, APLP2, AKR7A2, P4HB, MRPL36, CCT5, RER1, TMEM141, MPC2, DBI, SLC44A1, NQO1, PRDX1, PPT1, PCBD1, C1QBP, TUBA1B, ANAPC11, PPARG

Column: Table2.xlsx-Table_S7-Unnamed_3
Genes (20): SLC44A1, PSMC4, TUBA1B, MGST1, ACAA1, PPT1, RER1, LGALS3, APLP2, MRPL36, TMEM141, CCT5, AKR7A2, PRDX1, YIF1A, NQO1, ECH1, GHITM, P4HB, ANAPC11

Column: Table2.xlsx-Table_S7-Unnamed_4
Genes (20): SLC44A1, RER1, PRDX1, ANAPC11, PPARG, CCT5, MRPL36, YIF1A, TMEM141, NQO1, TUBA1B, AKR7A2, PEBP1, P4HB, PPT1, MPC2, ABHD12, PSMC4, APLP2, PCBD1

Column: Table2.xlsx-Table_S8-Table_S8_The_best_key_genes_related_to_FAM
Genes (14): TMEM141, CCT5, RER1, SLC44A1, MRPL36, PRDX1, PPT1, NQO1, APLP2, ANAPC11, AKR7A2, YIF1A, P4HB, TUBA1B
